Source: Rummagene, which extracts columns of genes from supplementary tables. Genes are given as human symbols even where the study used another organism, and not in the table's order.

Genes (5): C2, C6, F5, ATP5PF, C5
Column: Table_1.DOCX-0-Question_codes

Paper: PMC13576051
